Paper: PMC4453519
Source: Rummagene, which extracts columns of genes from supplementary tables. Genes are given as human symbols even where the study used another organism, and not in the table's order.

Column: mbo001152197st4.docx-0-Gene
Caption: primers were taken from the literature or designed using PrimerQuest (primers are listed in **Table S4**)  Primers used for SYBR green qPCR  Table S4, DOCX file, 0.1 MB
Genes (8): B2M, CSF2, CXCL2, CXCL3, CXCL8, NFKB1, PDGFB, TNF

Column: mbo001152197st3.docx-0-Gene_ID
Caption: conditions that displayed these small differences (for complete differential-expression data, see Tables S1 to **S3**)  Expression level differences between incubations with W3110 and BL21 determined by DESeq software  Table S3, DOCX file, 0.4 MB
Genes (196): ABCC9, ADAMTS17, AHCTF1, ANO8, ANXA7, APIP, APOBEC3A, ARHGAP33, ARHGEF5, ARL14, ARMCX6, ARPC5, ATP5F1C, ATP9B, ATRN, BMPR1A, BRD7, BSN, BZW1, CDC26, CDK7, CHD1L, CKS1B, CNN3, COL6A1, CSF2, CTAGE6, CUX1, DGKZ, DNAAF2, DPM1, DUSP5, DYNC1I2, E2F6, EBAG9, EDN2, EEF1B2, EFCAB3, EIF2S2, EIF2S3, EIF4E, ETFA, EVPL, FABP5, FAM156A, FBXO22, FTH1, GAPDH, GCSH, GHITM, GLUD1, GLUD2, GPT, GSE1, H3-3B, HES2, HHLA1, HMGN1, HMGN2, HNRNPA1, HNRNPA3, HSBP1, HSPG2, IK, IKBKG, IRS2, KCNJ8, KDELR3, KDM6B, KIAA1958, KIF4B, KMT5A, LCOR, LIF, LIMS3, LPIN1, LSM12, LTBP3, MAB21L3, MALL, MANF, MED12, MED15, METTL21A, MSTO1, MT1E, MT1X, MUC2, MUC4, NAV2, NBPF10, NPM1, NUFIP1, NUMA1, NUP54, ORC4, OSTF1, OXCT2, PABPC1, PABPC3, PACRGL, PAIP1, PCBP2, PCID2, PDIA3, PGAM1, PHC1, PIDD1, PKD1, PLA2G10, PLEKHA8, POFUT3, PPP1R13L, PPP6C, PRPSAP2, PRR12, PRSS53, PSMC1, PSMC6, PSMD5, PSME2, PTMA, PYGL, RAB13, RALB, RALGAPA1, RAMAC, RBM8A, RBMXL1, RBPJ, RHEB, RNASE10, RPL12, RPL17, RPL18A, RPL21, RPL22, RPL23A, RPL24, RPL26, RPL27A, RPL36A, RPL39, RPL4, RPL41, RPL6, RPL7, RPL7A, RPP38, RPS17, RPS18, RPS24, RPS26, RPS27, RPS27A, RPS28, RPS3A, RPS7, RSU1, RTRAF, RWDD4, SCIN, SDHD, SEMA3E, SERBP1, SET, SHISA9, SLBP, SLC71A1, SMS, SNRPA1, SNRPG, SPDYE5, ST13, STRADB, STRIP1, TAF1, TCAF1, TCEA1, TCEA2, TMA7, TOMM20, TPST1, UBE2L3, UBQLN4, VDAC2, VEGFA, VOPP1, YAE1, ZC3H11D, ZFHX3, ZMIZ1, ZNF578, ZNF706, ZSCAN32, ZXDC

Column: mbo001152197st2.docx-0-Gene_ID
Caption: DESeq results indicated that BL21 and W3110 caused 542 and 481 differentially expressed genes **to**  Expression level differences between incubations with W3110 and medium alone determined by DESeq software  Table S2, DOCX file, 0.6 MB
Genes (406): ABCC9, ABCG5, ACYP1, ADGRA3, ADNP, AHCTF1, ALAS1, ANGEL2, ANKRD27, AP3B1, APH1A, APOBEC3A, AQP3, ARHGEF39, ARHGEF5, ARID1B, ARTN, ASB7, ASB8, ASTE1, ATF3, ATOSB, ATP9B, ATXN7L2, BARD1, BCL10, BCL6, BDKRB1, BMP4, BMPR1A, BNIP5, BRD3OS, BRD7, BTN2A2, CA5B, CABLES2, CACUL1, CASTOR2, CCDC73, CCL20, CD320, CDC26, CDCA7, CDIP1, CDK5R1, CDKN1B, CEP89, CHAC1, CHRNA4, CLK3, COG1, COIL, COMMD3, CREBBP, CRIP2, CROCC, CSF2, CSNK1A1L, CSTF2T, CTAGE6, CTCF, CTDSP2, CTIF, CTNS, CTSK, CTTNBP2NL, CXCL1, CXCL2, CXCL3, CXCL8, CYTH3, DBNDD2, DCTN4, DDN, DGKQ, DHX32, DIS3L, DNAJB5, DOCK3, DPM1, DSTYK, DTX3L, DUSP10, DUSP28, DUSP5, DYNC1I2, DYRK1A, E2F6, EFNA3, EIF2S2, EIF4E, EIF5, ELAC1, ELF2, EME1, ENTPD5, ENTPD8, EPC1, EPC2, EPN2, ERRFI1, ESYT2, ETFA, ETS2, EZH2, FAAP24, FABP5, FAM156A, FBH1, FBXL16, FCHO1, FERMT1, FLT3, FOS, FOXA1, FOXA2, FRS3, FYN, GABARAPL1, GABPB1, GADD45A, GCOM1, GCSH, GHITM, GID4, GINS3, GLI1, GLIS2, GPATCH2L, GPRIN2, GRB7, H1-4, H2AC17, H2BC15, H3-3B, H3C2, HAPLN3, HCFC1, HDAC4, HES7, HEXIM1, HFE, HHLA1, HJURP, HLCS, HMGN2, HNRNPA1, HOXA1, HOXA5, HOXB4, HOXC6, HSPA1L, ICAM1, IFNLR1, IGF2BP1, IK, IKBKG, IL10RA, ING3, ING4, ING5, INPP5B, INSIG1, INSIG2, INTS6, IRF6, ITFG2, ITGA5, KCNE3, KCNK1, KCTD21, KICS2, KIF12, KLF6, KLF9, KLHDC7A, KMT5B, KREMEN1, KSR2, LARP6, LIMS3, LITAF, LMBR1L, LMTK3, LNX1, LOXL4, LRRC10B, LRRC75B, LRRC8D, LSM12, MAP3K7, MAPK12, MARK4, MAT2A, MATCAP2, MAU2, MCCC2, MCM9, METTL18, METTL21A, MFSD11, MSANTD3, MSI1, MSTO1, MSX2, MTMR11, MTR, MYC, NACA2, NATD1, NBPF10, NCMAP, NCOA2, NFE2L2, NFKBIA, NFXL1, NFYA, NHSL1, NIFK, NOD1, NOP56, NR2F2, NRIP1, NT5C3A, NUFIP1, NYAP1, PABPC1, PAFAH1B1, PAFAH1B2, PAIP1, PANK1, PCBD2, PCBP2, PDIA3, PDZD7, PEX12, PGAM1, PGGT1B, PGPEP1, PHC1, PIK3CD, PITPNM1, PLAG1, PLAUR, PLEKHG6, PLEKHN1, POLB, POLR3B, POU5F1B, PPFIA1, PPFIBP2, PPP1R10, PPP1R18, PPP2R5B, PRDM15, PRR12, PRR19, PRSS22, PRSS8, PSMC1, PTPN2, PTPRH, RAB11FIP5, RAB21, RAB3A, RAB5B, RAC2, RALGAPA1, RAN, RASA4, RASAL1, RASD2, RBM8A, RHEB, RHOU, RILPL2, RIPK1, RNASE10, RNASEL, RND1, RNF24, RNF39, RPL12, RPL17, RPL18A, RPL21, RPL22, RPL23A, RPL24, RPL36A, RPL39, RPL41, RPL6, RPL7, RPS26, RPS27, RPS28, RPS3A, RWDD2A, RWDD4, SCAF8, SCLY, SDAD1, SDC4, SERPINE1, SET, SETD3, SGTB, SH2D3C, SH2D4A, SHF, SHISA9, SIPA1, SIRT4, SLC2A4, SLC31A2, SLC45A1, SMCHD1, SMIM15, SMS, SNN, SNPH, SNRPA1, SNX5, SPECC1, SRPK2, SRRM3, SRSF6, SRSF8, ST3GAL5, STRADA, STRADB, STT3A, STX11, STXBP1, TAF1, TBKBP1, TBX3, TBXA2R, TCAF1, TFAP4, THEMIS2, TIPE1, TK2, TMA7, TMCC2, TMEM268, TMEM87A, TMEM92, TMPRSS9, TNF, TNFAIP3, TNFRSF9, TNFSF9, TNNI2, TOE1, TOGARAM2, TOMM20, TPST1, TPTE, TRMO, TRMT10B, TRPM6, TSACC, TSC22D1, TTC9C, TUBG2, UAP1L1, UBE2H, UBP1, UBXN7, ULBP2, USP13, USP2, USP35, USP36, USP40, VASN, VAT1, VDAC2, VPS37D, WDR77, YPEL2, ZBTB14, ZBTB2, ZBTB46, ZC3H11D, ZC3H12A, ZCCHC3, ZFHX3, ZFX, ZFYVE1, ZNF133, ZNF202, ZNF211, ZNF335, ZNF34, ZNF367, ZNF439, ZNF485, ZNF555, ZNF589, ZNF706, ZNF792, ZSCAN32, ZSWIM1

Column: mbo001152197st1.docx-0-Gene_ID
Caption: gene expression between conditions that displayed these small differences (for complete differential-expression data, see **Tables S1**)  Expression level differences between incubations with BL21 and medium alone determined by DESeq software  Table S1, DOCX file, 0.7 MB
Genes (475): ABHD17A, ACTRT3, ACVR1B, ACYP1, ADGRF4, ADO, AHDC1, ALAS1, ALG2, ALOX12, ANAPC7, ANGEL2, ANGPTL4, ANKRD27, ANKRD37, APBA1, APOL6, ARHGAP28, ARHGEF39, ARID3A, ARL14EP, ARMC9, ARTN, ASB7, ASTE1, ATF3, ATOSB, ATP7B, ATXN7L2, AURKA, AXIN2, BARD1, BAZ2A, BBS4, BCL10, BCL6, BEND3, BICRA, BMAL1, BMP4, BNIP5, BTC, BTG2, BTN2A2, C3orf38, C4BPB, C6orf120, CA5B, CABLES2, CACUL1, CASZ1, CCL20, CCNA2, CCNB1, CD320, CD7, CDC50B, CDCA7, CDCA8, CELSR1, CENPA, CENPL, CEP89, CHAC2, CHD1L, CHTOP, CIZ1, CKAP2, CKAP4, CLK3, CMPK2, COG2, COIL, COL6A1, COLGALT2, COMMD3, COX7A1, CRISPLD2, CSF2, CSTF1, CSTF2T, CTCF, CTIF, CTNS, CTSK, CTTNBP2NL, CXCL1, CXCL2, CXCL3, CXCL8, CYP2S1, CYTH1, CYTH3, DBR1, DDIT3, DDIT4, DDX59, DENND3, DENND6A, DHX35, DIS3L, DLGAP4, DLL4, DNAAF8, DNAJB5, DOCK3, DRP2, DSTYK, DTX3L, DUSP1, DUSP10, DUSP28, DUSP5, EBAG9, EDN2, EFNA3, EFNA4, EIF3K, EIF5, ELAC1, ELF2, ELF3, EME1, ENTPD5, ENTPD8, EPC1, EPC2, EPM2A, EPN2, ERMAP, ERRFI1, EXOSC8, EZH2, FAAP24, FAIM, FAM217B, FBXL16, FBXO30, FBXO32, FBXO38, FBXO42, FDXACB1, FERMT1, FGD3, FOS, FOSL2, FOXA1, FOXA2, FOXF1, FOXO3, FRS3, FZD4, GAB2, GABARAPL1, GABPB1, GADD45A, GAPDH, GATAD2B, GCOM1, GDF15, GDI1, GID4, GINS3, GLIS2, GNPNAT1, GOLGA1, GPATCH2L, GPRC5C, GPRIN2, GRB7, GSE1, GTF2A1, GTPBP2, H2BC15, H3C7, HEATR6, HECA, HENMT1, HEXIM1, HFE, HILPDA, HIVEP2, HJURP, HLCS, HOXA5, HPS4, HSPA1L, ICAM1, ICE2, IER3, IFIT5, IFNLR1, IGF2BP1, IL10RA, IL17C, IL17RB, IL1R1, ING3, ING5, INPP5B, INSIG1, INSR, INTS14, IQSEC2, IRF6, ISOC1, ITGA5, IVD, JUN, JUNB, KBTBD2, KCNE3, KCNIP3, KCNS1, KCTD11, KDELR3, KDM4B, KDM6B, KDM8, KIAA1958, KICS2, KL, KLF6, KLF7, KLF9, KLHDC10, KLHDC7A, KLHL27, KMT2E, KMT5B, KMT5C, KNOP1, KREMEN1, KRT222, KYAT1, LCMT2, LDAF1, LMBR1L, LNX1, LOXL4, LRATD2, LRIF1, LRRC75B, LYRM2, LZIC, MACC1, MACIR, MAFG, MAPK12, MARVELD2, MAT2A, MAU2, MCMBP, MED15, MED17, MEST, METTL18, METTL4, MFSD11, MGME1, MICA, MICAL2, MOB3C, MRM2, MRPS27, MSI1, MTERF4, MTIF2, MTRR, MYC, MYEOV, MYOM2, NACA2, NANOS1, NATD1, NBPF1, NFE2L2, NFKBIA, NFYA, NIFK, NKX3-1, NME6, NOL4L, NOP56, NR4A1, NR6A1, NRDE2, NRIP1, NSMAF, NUDT19, NUP54, NYAP1, OARD1, ORC5, OSER1, PAFAH1B1, PARD6B, PBDC1, PCID2, PCNA, PDGFB, PER1, PEX12, PGCKA1, PGPEP1, PHF1, PHYHD1, PIGW, PIK3CD, PITPNB, PLAUR, PLCB2, POFUT3, POGK, POLR3B, POU2F2, POU5F1B, PPAN, PPFIA1, PPFIBP2, PPIL1, PPP1R13L, PPP1R18, PPP2R5B, PRR19, PRSS22, PSTK, PTCH1, PTPRH, PUDP, QTRT2, RAB3A, RABIF, RASD2, RBM22, RBM4B, RBM6, RBPJ, RFX3, RGS16, RHEBL1, RIOX2, RIPK1, RNASEH2B, RNASEL, RND1, RNF10, RNF122, RNF145, RNF19A, RNF214, RNF24, RNF34, RNF39, RP1L1, RPP38, RPP40, SCAF8, SCLY, SCML2, SDAD1, SDC4, SDHC, SERPINB8, SERPINE1, SERTAD2, SERTAD3, SGK3, SGTB, SIAH2, SIN3A, SLC25A3, SLC2A4, SLC35D1, SLC35G1, SLC6A9, SLC71A1, SMC1B, SMG8, SMIM15, SMYD4, SNAPC5, SNN, SNX30, SPECC1, SRPK2, SRRM3, SRSF6, SRSF8, ST3GAL5, ST7, STAG1, STX11, STXBP1, SUV39H2, SYDE2, TAF5L, TBC1D30, TBKBP1, TCAF2, TERF2, TFAP4, TGS1, THEMIS2, THRAP3, TK2, TMA16, TMC5, TMCC2, TMEM154, TMEM184C, TMEM268, TMEM87A, TMEM92, TNF, TNFAIP3, TNFRSF10D, TNFRSF9, TNFSF9, TOE1, TRA2A, TRMO, TRPM6, TSEN2, TTC31, TTC9C, TUBGCP5, TXNL4B, UAP1L1, UBE2H, UBE2J1, UBP1, UBXN7, ULBP2, USP13, USP35, USP40, VASN, VPS37D, VRK2, WARS2, XBP1, YPEL2, ZBTB14, ZBTB2, ZBTB46, ZC3H12A, ZC3H8, ZCCHC24, ZCCHC3, ZFX, ZFYVE1, ZNF18, ZNF202, ZNF211, ZNF239, ZNF268, ZNF367, ZNF425, ZNF443, ZNF468, ZNF485, ZNF516, ZNF527, ZNF551, ZNF555, ZNF607, ZNF639, ZNF713, ZNF765, ZSCAN2, ZSWIM1, ZSWIM3, ZSWIM4, ZWINT
